Source: Rummagene, which extracts columns of genes from supplementary tables. Genes are given as human symbols even where the study used another organism, and not in the table's order.

Genes (100): SIX3, IFNA6, RASSF6, TCN1, IBSP, SPMIP7, CPZ, BMP5, HOXB2, NPFFR2, PAGE4, TCF21, TTC9B, SLC17A7, NEUROD6, MSX2, SYTL1, GUCA1C, LYZL4, AIPL1, MEPE, GSX2, C2orf80, MUC7, HOXB3, HTR3A, CLEC3A, SLC30A3, RSPO1, CACNG1, METTL21C, KCTD4, CCK, OTOS, ACP4, CNTN5, MCHR2, DCSTAMP, EDAR, FEV, NTSR2, AKAP14, SNAP25, HTR2C, ETV3L, GALP, ZBED2, NEUROG2, KLK7, FSHB, NCR1, C1QL4, GLRA2, NUGGC, NR0B2, MMP1, F2RL2, TFAP2D, SLC22A9, MAFA, EMX1, HOXA13, DDN, NPY2R, PF4V1, MAPK8IP2, ZNRF4, UCMA, LYPD8, TBR1, LHX9, RIMS1, WT1, HOXA7, ZCCHC12, SP9, CBLN4, UNC13C, TMEM215, GFRA4, OLIG2, FREM3, FEZF1, UGT3A2, SLC38A8, SP8, SLC17A6, FOXB1, CFAP95, MOS, LRTM1, GALNTL5, PYDC1, GHRH, C13orf42, AMELX, LMX1A, CRYGD, NEUROD2, RTBDN
Column: 41598_2021_81773_MOESM2_ESM.xlsx-b-Brain_Amy
Caption: a gene was found in > 1 tissue it was only counted once, and 87.**2**  Supplementary Information 2

Genes (98): CSN1S1, RAPGEF4, VSTM1, MEOX1, SHOX2, HOXC5, LAIR2, GABRQ, CLPSL2, MET, GNG13, CD1C, NEUROG2, NPBWR1, TBR1, GSG1L2, DYNLT4, IDO1, PRSS22, H1-3, KLK1, KRT33B, P2RY10, TBX4, WNT16, FEZF2, GPR6, CCL15, OTX2, TMEM114, LOC102723475, HOXC11, NKX3-2, AADACL2, CCL16, LGALS9C, BRS3, LGALS9B, CT45A10, HOXB8, RTL3, INSM2, POSTN, HOXD4, MUC15, GZMK, KRT3, MTNR1A, SIGLEC6, KRT31, NEUROD6, PPP1R17, SDR42E1, RASSF6, NPVF, SRRM4, MCHR2, UGT2B15, TFAP2D, LGALS16, FUT6, RXFP1, KLHL1, SP8, KLK7, NKX2-3, SLN, GK3, KCNS1, MEPE, NXPH1, H3C8, NEUROD2, FOXG1, CLNK, PAX1, SPHKAP, OSTN, CRH, TMEM196, AMBN, DHRS7C, CPN2, PIRT, TMEM244, ANKRD66, FABP7, TMEM233, HOXB4, GOLGA6L1, DRD5, METTL21C, FATE1, ST8SIA2, TESPA1, CLPSL1, GALNT5, ANXA10
Column: 41598_2021_81773_MOESM2_ESM.xlsx-b-Brain_ACCB
Caption: a gene was found in > 1 tissue it was only counted once, and 87.**2**  Supplementary Information 2

Genes (99): FST, TH, RPH3A, NTSR2, C14orf39, KRTAP5-11, DPPA4, CRYGD, HTR3A, CPZ, NKX3-2, CXCL13, SHOX2, PDILT, CTNNA2, SYNDIG1L, FOXI2, STOML3, FAM216B, TRPM8, GHSR, PLSCR5, SLC17A8, CFAP77, PAX1, NCAN, SMCP, C1orf87, GMNC, CER1, SIGLEC15, SCGN, CCDC33, KHDC1L, TESPA1, ADAMTS20, CHRNA3, HS3ST3A1, HDC, GSTA1, LMX1A, H2AP, NPFFR2, TNFSF11, EPPIN, TERT, CTXN3, CPA3, EXOC3L4, HOXD10, TUNAR, ADH1C, AGBL1, FOXJ1, HOXA13, PTGER3, CIBAR2, CAPSL, TMEM235, CCDC60, UCN3, RASD2, FAM9B, HS3ST3B1, TNIP3, REG3A, MMP10, TBX5, CHAT, SLC5A7, CFAP107, COL6A5, OR14I1, GJD2, NXPH2, NEUROG2, SULT1E1, IL1RAPL2, MTNR1B, CYP26A1, RASSF6, RXFP2, HOXD9, ADGB, GPR139, KLK4, KRT24, MAP3K19, GFAP, SLC35D3, CRABP1, SLIT1, HOXD4, SERTM2, FAM163A, HS3ST4, RGS4, LRTM1, CCKAR
Column: 41598_2021_81773_MOESM2_ESM.xlsx-b-Brain_CBG
Caption: a gene was found in > 1 tissue it was only counted once, and 87.**2**  Supplementary Information 2

Genes (102): GADL1, SULT1E1, TNNT3, CHGB, DCAF12L1, SKAP1, MS4A8, ZDHHC22, CWH43, CFHR3, TNFRSF13B, FGF3, JCHAIN, NEUROD2, TXLNB, STH, TLX3, GPR101, HOXD10, SPRR2D, ALDH3B2, H4C1, HSPB3, CXorf65, FAM3B, HOXD3, MGAM2, POU3F3, FGFBP1, ETV1, AMER2, SDR42E1, FBP2, PRR35, MAFA, CCR9, MLPH, NKX6-3, C1QL3, HOXD9, AKR1B10, GPR174, TH, MRLN, SPHKAP, ADD2, KCND2, RETN, AADAC, TMEM26, TAGLN3, PDZK1IP1, ZP2, ADH4, FER1L6, AGR3, FSTL5, FOXI2, PRL, GRM4, SNAP25, DHRS7C, SERPINB2, SYNPR, EXOC3L4, TBL1Y, STYK1, AKAIN1, CSH2, ELAVL4, OVCH1, IL22, VSNL1, SLCO4C1, WT1, FOXA1, NEUROD1, STMN2, PNLIPRP3, HTR2C, SCML4, OR2A7, GABRA6, CRISP2, SYT1, ACSM2A, ZIC4, SRPX2, FBXO40, PPIAL4C, PABPC1L2B, CCL18, SLC17A6, IL1RAPL2, ANGPT4, MUC3A, PCSK9, KLHL38, STRA6, FREM3, GABRB2, ZIC1
Column: 41598_2021_81773_MOESM2_ESM.xlsx-b-Brain_CH
Caption: a gene was found in > 1 tissue it was only counted once, and 87.**2**  Supplementary Information 2

Genes (101): SUCNR1, CCL13, PTH2, ILDR1, DDX53, HOXA2, CACNA1G, CCDC175, FOXG1, ICAM5, APOBEC4, TAS2R9, KCNC1, IFNK, OPRM1, CLEC2L, CCDC144A, F2RL1, PATE3, FFAR4, STXBP5L, DCSTAMP, AVPR1B, SCRT1, SLC5A5, HTR1A, COL19A1, APCDD1L, ABCC12, SHISA6, CRTAM, FAT2, CDH15, METTL21C, SLC32A1, KCNG3, ALX1, CNPY1, PDIA2, PRR35, GNG13, CPN2, AGTR2, IL10, ZCCHC12, NCAN, CALCR, RAX, HS3ST4, UNCX, RIT2, RASSF10, CARTPT, CCL20, IFNA8, TNFSF8, IDO2, PRKCG, ST6GALNAC2, PSG1, ZIC3, GALNT9, PPP1R17, FOXD3, KCNH7, CALB1, LHX9, OR1F1, KIR3DL2, SKOR2, PBOV1, CD40LG, SMLR1, OTX2, HOXB5, FRG2, PRSS51, PRL, ULBP3, TAS2R3, B3GAT1, GARIN6, LBX1, SLC1A6, ACTL6B, SPINK6, GRID2IP, GPR88, VWC2, SST, KLHL1, HOXB7, RXFP1, TESPA1, BARHL1, CCDC60, LDLRAD1, CATSPERB, SYCP1, GPR55, LHX1
Column: 41598_2021_81773_MOESM2_ESM.xlsx-b-Brain_Cer
Caption: a gene was found in > 1 tissue it was only counted once, and 87.**2**  Supplementary Information 2

Genes (99): TMEM114, SOWAHB, GFAP, GLP1R, KCNK9, BRINP2, SBK3, CCK, CFAP74, ZMAT4, UNC13C, B3GAT1, TCEAL6, KNCN, LCN1, CFAP47, GABRG1, DDN, OR13C5, SP8, LCN15, PITX2, SLC5A7, RIMS1, ISL1, SCRT2, AGR3, CAMKV, TFAP2D, SMIM43, RIMS3, MCHR2, ARPP21, NEUROD2, TMEM151B, TBR1, SLC32A1, ANKRD62, RPH3A, IL9, NKX1-2, ZIC1, RXFP1, PNMA5, KCNH3, SIM1, IQCF3, HTR5A, STXBP5L, FREM3, FEZF2, SOHLH1, KCNS1, H4C11, HAPLN4, IFNA13, HTR3B, CCL15, ELFN2, FOXD3, GABRA5, WFDC10A, DRGX, NPBWR1, SLC18A3, MGAT5B, KCNJ4, CCL1, LHX2, OR14I1, CTXN3, RPE65, ATP4A, ZPBP2, ROS1, GABBR2, TERT, HOXC8, KCNC2, ZP2, LRRC53, HTR1A, RASD2, GRIN1, SLC30A3, PAX7, PDE6H, SPMAP2, ZBBX, HOXB7, LHX9, FOXG1, FAM163B, CBLN2, CUX2, CNTNAP5, KCNH5, KIF5A, GALNTL5
Column: 41598_2021_81773_MOESM2_ESM.xlsx-b-Brain_Cor
Caption: a gene was found in > 1 tissue it was only counted once, and 87.**2**  Supplementary Information 2

Genes (101): CLIC6, GPR15, AQP10, BMP5, RAB44, MARCO, AFP, SNAP25, KRTAP5-11, EMX1, NPBWR2, PRL, FOXD4L6, INA, OR2AJ1, ETV3L, FRMD7, TFAP2D, IL4, HOXA9, HOXD9, HSD17B2, VSNL1, CACNG8, HOXB5, MCHR2, TMEM114, CCL19, RBBP8NL, ROS1, TSHB, CD5L, TBR1, PCDHA13, PCSK1, HOXA4, SLC5A7, SCG5, ACTL8, SYNPR, SLC22A9, IL2RA, SERPINB7, HOXB3, DPEP1, GABRA1, SYT4, CXCR6, KRT24, SLC17A3, PKHD1L1, TCF21, PNLIPRP3, IRX3, CFAP107, HOXD10, UCN3, CYP2C9, LHFPL3, RHO, MINDY4B, SIGLEC1, SLC17A6, SPTSSB, SPOCK3, KCNK17, TBX4, CATSPERD, CCL23, POU6F2, SLC4A10, MMP27, IL24, PABPC1L2B, SPAG6, FSHB, SCN1A, DNASE1L3, CYP4F12, HCN1, CARTPT, RXFP1, EOMES, DRGX, ADH4, C4BPB, OR2L13, NPPC, METTL21C, ITLN2, IRX1, IRX2, OTX2, ELAVL4, SULT1E1, CD200R1L, ZNF365, HOXA13, FOXD4L3, FCRL1, SLC6A3
Column: 41598_2021_81773_MOESM2_ESM.xlsx-b-Brain_FCB
Caption: a gene was found in > 1 tissue it was only counted once, and 87.**2**  Supplementary Information 2

Genes (101): METTL21C, HTR2C, P2RX2, TPH2, ICAM5, HTR1A, SOWAHA, CD1C, LCN1, SLC17A7, CFAP107, HOXB5, MINDY4B, C22orf42, SIM1, UNCX, STMN2, NEUROG3, GABRQ, ISL1, SPMAP2, GFAP, DMRT3, SCN1A, CNIH2, C1QTNF9B, HOXA3, DMRT1, AKAIN1, BMP10, AMBN, FIBCD1, EMX1, DDN, LPAR3, HOXA2, F2RL2, NEUROD1, FOXD4L6, SPHKAP, FOXG1, PLP1, NEUROD6, INS-IGF2, CYP2C9, PITX2, MCHR2, HPCA, CDRT15L2, KCNN1, SNTG1, TULP1, LHX9, NTS, HOXB6, HOXA1, HOXA4, TOPAZ1, OTX1, MMP1, CFAP95, FEZF2, C6orf141, TBX5, NR2E1, KLF14, PRB1, SPATA31A6, ZNF488, HRK, GABRA5, PAX1, LHX2, CAMK2A, STOML3, NEUROD2, RAX, TTR, CHRNA1, CNGB1, CLPSL2, RAPGEF4, MPPED1, PAX3, SOHLH1, NEUROG2, GALNTL5, OR1F1, CLPSL1, LHX3, FAM216B, SLC24A2, MAG, CABP7, FOXD4L3, ZIC1, OTX2, PSD, MAS1, HOXA7, IDO1
Column: 41598_2021_81773_MOESM2_ESM.xlsx-b-Brain_Hip
Caption: a gene was found in > 1 tissue it was only counted once, and 87.**2**  Supplementary Information 2

Genes (99): FOXB2, GPR139, AIRE, CPN2, TMEM114, DCAF12L1, SYTL5, LHX9, LGALS16, ECEL1, SLC18A3, PRDM13, HOXD4, GAL, HCRT, UNCX, SLC17A6, BARHL1, STOML3, AVP, ISL1, CARTPT, GSX1, BSX, SIM1, HOXA2, GPR50, PPP1R17, HDC, TNFSF11, SAGE1, SSTR3, ARHGAP36, HOXC5, ADGB, HOXB2, PMCH, NKX2-1, CALCR, FAM9B, NPBWR1, GLRA2, OXT, ZIC1, HOXB3, OTP, HOXA3, NTS, HOXB4, FAM216B, FOXB1, SLC5A7, SOX1, NPSR1, OTX2, HOXB6, VGF, HMX2, NPVF, SOX14, CRH, GABRQ, NKX2-4, PNMA5, FEZF1, PRLHR, HOXA7, C22orf42, CALCB, CALB2, ONECUT3, CIMIP1, CLEC3A, CCDC60, PCSK1, CNGB1, HOXB5, QRFPR, SIX6, HOXA4, CCKAR, GPR101, GABRA5, GPR6, GHRH, LHX1, C14orf39, HMX3, MC3R, GHSR, FGF19, NGB, DLX1, BARHL2, ZIC4, HOXB8, DLX6, GAST, HOXA5
Column: 41598_2021_81773_MOESM2_ESM.xlsx-b-Brain_Hyp
Caption: a gene was found in > 1 tissue it was only counted once, and 87.**2**  Supplementary Information 2

Genes (99): PITX2, HMX3, SLC32A1, AADAC, ENTHD1, RXFP2, TMEM272, GOLT1A, SAG, DGKK, ISL1, SYNDIG1L, PAX3, RD3, FOXG1, LHX8, CFAP107, SLC6A3, GMNC, DDN, NPFFR1, BRS3, CLEC3A, GSDMC, GPR149, NPY2R, TRIML2, HCN1, CCDC196, PENK, GSX1, CD5L, PCDH11X, GABRA5, GDA, DLX6, ICOS, CRLF1, KCNJ1, GPR6, ARPP21, WFDC13, GSC, HOXC8, CBLN4, HTR1D, RAX, VSNL1, SMCP, GUCA1A, C1QL4, CARTPT, GPR101, KCNK18, TBX5, ADGRG4, CALCR, PYDC1, HTR2C, SIX3, KCTD4, GADL1, ETV3L, ABRA, PNMA5, RXFP1, MINDY4B, HOXD9, PCP4, LYPD1, TAC4, OPRM1, RBBP8NL, DYDC2, PF4V1, ANKRD63, STON1-GTF2A1L, NPPB, DRD3, HOXB6, HSD17B2, PDYN, RESP18, CARD18, ODF1, GHSR, NTSR2, FNDC9, ZIC1, RIT2, ZIC4, GABRA3, ADH1A, NKX2-3, ATP4B, SERPINB2, SLC22A25, NAT16, CCK
Column: 41598_2021_81773_MOESM2_ESM.xlsx-b-Brain_NABG
Caption: a gene was found in > 1 tissue it was only counted once, and 87.**2**  Supplementary Information 2

Genes (101): SOHLH1, ZIC4, NRK, GLI1, SLC39A12, IRX2, CD1C, B4GALNT2, AGR3, GMNC, STOML3, AICDA, NPBWR1, BCAS1, TTC6, SAG, SST, PVALB, SIX3, ANO3, FOXE3, EVX1, ADGRF1, OTX2, ADGB, PLCZ1, DIO2, GPR6, GALNTL5, WDR64, CPA6, HOXA4, TNMD, HOXD4, NKX2-3, NBPF4, CFAP107, FAM163A, CFAP299, DRD3, MROH2A, SERTM2, DEUP1, SFRP2, ZNF705G, HOXA1, ISL1, CACNG5, ZIC1, LHX8, SYNDIG1L, MEOX1, FAM216B, NBPF6, CHAT, CROCC2, TFAP2B, DNAH14, CAPN6, ZAR1, CD24, FBP2, GPR88, AMBN, CLDN8, TESPA1, OTX1, IDO1, CASR, TTR, ASB18, RXFP2, GPR15LG, P2RY10, MYF6, CAPSL, CCL23, MEPE, MYMK, HPCA, IRX3, RAD51AP2, CYP2C9, GBX2, H3-4, UCN3, DRD2, KCNJ1, HOXA2, KLK11, PITX2, PANX3, UMOD, FATE1, SLC18A3, POU3F4, GPR52, TUNAR, RESP18, CEACAM16, MT1G
Column: 41598_2021_81773_MOESM2_ESM.xlsx-b-Brain_PBG
Caption: a gene was found in > 1 tissue it was only counted once, and 87.**2**  Supplementary Information 2

Genes (101): TPSB2, HOXB8, HOXD13, HOXA1, LRP2, PAGE4, HOXB3, SLCO1A2, TMEM144, HOXA5, HOXA6, HOXD11, HOXB9, PRDM13, NKX2-8, OTOS, MAG, TLX3, PAX3, SLC5A11, OTX1, CLRN1, HOXA13, POU3F3, CNTNAP2, TAFA4, SLC17A6, KLK6, DPYSL5, HOXA3, HOXC5, LILRA4, LGSN, PRR35, PLP1, KRT83, PAQR6, OR2L2, KCNK12, TMEM235, WT1, HOXA4, HOXB6, FCN2, KRT74, MYRF, HOXB2, MMD2, TNFSF11, ADCY8, RXFP1, POU4F2, PPEF1, CMKLR2, HAMP, HOXB4, APLP1, PAX2, C10orf90, HOXD8, EVX2, HOXB5, HABP2, FUT9, GFAP, HOXA2, HDC, IDO1, RBBP8NL, TF, DAO, GJB1, GALNTL5, TFAP2B, CCDC198, SLC6A5, OR5AK2, MYO1A, GABRA6, UGT8, HOXD4, ANLN, PRR32, S100B, LBX1, HAPLN2, ISL1, TMEM151A, AMER2, FOXB1, DEUP1, BCAS1, SLC6A3, C6, HOXA7, ANXA13, ZP2, SLC18A3, TCF21, SIM1, HOXB7
Column: 41598_2021_81773_MOESM2_ESM.xlsx-b-Brain_SCCC
Caption: a gene was found in > 1 tissue it was only counted once, and 87.**2**  Supplementary Information 2

Genes (100): TH, FOXA2, HOXD9, HOXA9, SLC18A2, TERT, DAO, PAX3, ITPRID1, ISL1, HTR3A, FEZF1, ELF5, ADGRG4, HOXB6, GLP1R, HOXB4, CCKAR, HOXD8, SLC24A5, PAX5, KRT83, PITX2, RXFP2, LMX1B, EN1, GLRA3, PADI1, GABBR2, LCN9, HOXB5, SLC35D3, PITX3, AMER2, SP8, HOXA6, C10orf105, LIPI, TTR, SOX1, ZAR1, UNCX, CHRNB3, ADRB3, NR2E1, DMBX1, SLC15A5, APCDD1L, RPE65, ATP6V0D2, SPMIP7, OPRM1, SOX14, HOXB7, KCNC2, FAM163A, HOXC8, GFRA3, FOXI2, SLC14A2, SLC6A3, RXFP1, LUZP2, DDC, OTX2, ZNF804B, HOXC5, GLRA1, SAG, COL6A5, LMX1A, PRSS1, NTSR1, SLC18A1, SLC6A11, FOXA1, NKX6-1, SACK1B, HOXB8, RBBP8NL, INS, CFC1, CTXN3, NPFFR2, APOC1, HOXB9, FOXB1, SV2C, TBX5, KLHL1, DRD2, CRYGD, PRLHR, LPO, KCNJ6, HOXA7, ADH4, HOXA5, FOXD3, GATA5
Column: 41598_2021_81773_MOESM2_ESM.xlsx-b-Brain_SN
Caption: a gene was found in > 1 tissue it was only counted once, and 87.**2**  Supplementary Information 2

Genes (98): HOXA7, HOXB8, CAPZA3, MMP3, CLDN8, GABRQ, IL22RA2, TAFA4, PLCZ1, ALX4, CLPSL1, SCGB2A2, TAT, MYH8, ARSH, SAA1, SP9, AGR3, PRAC2, PIP, NLRP13, SFRP4, RSPO2, TMEM229A, ELF5, KCNH2, ITLN2, WIF1, IBSP, SERTM2, PAX3, FOXA1, ISL2, GABRA4, LRRTM4, ZIC1, HOXB6, SAA2, OPRPN, MMP7, HOXD10, HOXC9, MUCL1, SIM1, KRT15, MRGPRX3, STXBP5L, BRS3, NPFFR2, MARCHF4, IRX2, THRSP, NLRP5, AADAC, TNN, DMBX1, TTC6, VTCN1, PAPPA2, SLITRK2, TFAP2B, SCGB1D2, XAGE3, HOXA9, PITX2, LRP2, IRX1, MYH4, CYP3A7, VAT1L, SAA4, MAB21L1, ZIC3, ZIC4, ALDH3B2, C10orf67, TBX5, VGLL1, HHLA2, HOXB7, RXFP1, NPY2R, POU2AF2, LHX9, SYT13, ADGRD2, ITIH6, ANKRD30A, PRLR, CCKAR, HOXC8, LHX2, WT1, DEFB132, SHOX2, KERA, NKX2-3, KRT17
Column: 41598_2021_81773_MOESM2_ESM.xlsx-b-Breast
Caption: a gene was found in > 1 tissue it was only counted once, and 87.**2**  Supplementary Information 2

Genes (102): CHRNB4, GLB1L3, PRAC1, HSD17B6, IRX1, ISL1, UTF1, MAB21L2, EVX2, MORN5, KISS1, ZG16, VRTN, PLA2G2A, ADCY8, MTTP, TBX5, CHRDL2, PDE6H, CCL25, SLCO1A2, ARHGAP40, AQP12B, HOXD10, RLN2, DAW1, MPPED1, PRAC2, APCDD1L, CCL11, ANKRD30BL, PLA2G2C, TRIM55, OR5B2, BRS3, HORMAD2, HOXD9, CLEC19A, CA12, TFAP2B, SALL3, TNFRSF13B, RXFP1, MIA2, SERPINB3, PRND, RSPO2, HOXA13, PAX9, RLN1, NKX6-3, NT5C1A, PITX2, ALOX15, MKX, IFNA2, PHOX2B, ACTG2, ZIC5, MC4R, IRX6, PAGE4, SALL1, SPINK6, LY6G6D, MARCOL, RBBP8NL, TYRP1, HOXD12, TRIM10, CCDC60, NTSR1, HOXD13, NKX6-1, NKX2-3, HOXB13, BFSP2, TMEM114, HAND1, GGTLC3, VCX3A, TACR3, MIXL1, DPT, TRPC5OS, MMP1, IGSF23, MMP10, SLC17A6, SPINK8, AFP, HOXD11, FNDC1, FRMD7, ZIC3, HOXA11, PRDM7, COLEC10, LGSN, HMX3, IL26, PLA2G2D
Column: 41598_2021_81773_MOESM2_ESM.xlsx-b-Colon_Sig
Caption: a gene was found in > 1 tissue it was only counted once, and 87.**2**  Supplementary Information 2

Genes (100): FGF4, GUCA2A, NKX2-3, CA1, LYPD8, ABCB5, CDH17, CCKAR, JCHAIN, PHGR1, MOGAT3, NR1H4, POU3F4, ABCB11, NPY4R, PPP1R17, MS4A8, HOXA11, UCN3, MS4A12, TNFRSF13B, AQP8, MMP10, IRS4, GPR15LG, LGALS4, MMP1, HNF4A, ARL14, PPP1R14D, GABRA5, AADACL2, FABP1, TRPA1, ATOH1, HOXD11, OR51E2, NXPE4, ISX, B4GALNT2, SP8, CLCA4, IL23R, SLC17A4, TBX5, VIL1, CYP2B6, HMGCS2, EPS8L3, MTNR1A, HOXA9, SMIM31, ADAMDEC1, VPREB1, LRRC19, CEACAM5, ADH1C, CDX2, NKX3-2, SOX3, SPINK4, HOXA13, CHP2, HSD17B2, RETNLB, CLCA1, SOX21, TRIM15, HAND1, DGKK, ALPI, KRTAP4-1, ATP6V0D2, TMEM238L, L1TD1, CCL8, ADRB3, PPDPFL, GMNC, MUC5B, UGT1A8, NPY4R2, CEACAM7, KRT24, NXPE1, HTR3E, ANKS4B, UGT1A10, APOBEC1, ERN2, MMP12, KRT20, FABP2, PAX3, SLC26A3, TEX15, MAB21L2, URAD, RBBP8NL, TMEM72
Column: 41598_2021_81773_MOESM2_ESM.xlsx-b-Colon_Tra
Caption: a gene was found in > 1 tissue it was only counted once, and 87.**2**  Supplementary Information 2

Genes (101): GPR42, H2AC13, ISL1, NEUROD1, CGA, ANKRD34B, BHLHA15, DRD5, REG3G, FGF20, TRPM5, MMP1, HOXD13, PNPLA3, TMEM215, SIM1, TBX20, KLK2, TFAP2B, HOXB5, CIBAR2, ASB18, ALPK2, CEACAM8, SHH, DNAH8, UBE2U, GABRA5, CFAP47, ITGA8, GATA4, MAGEB17, ANKRD62, ANKRD18B, NXPH2, GPR149, SLC38A8, SALL1, LCN1, SOX14, FRMD7, MOGAT1, TBC1D3D, POU3F3, ACY3, PITX1, TEX15, PITX2, IL1A, DMRTA2, SLC17A4, KCNB2, LRRC52, DEFA3, GSDMC, C5orf46, KCNG3, CCDC198, EBLN1, GADL1, AADACL2, SPINK2, RTL4, CLC, GLB1L3, ITLN2, FAM216B, CYP4F2, NKX6-1, SLC2A2, CLEC3A, CCDC175, CAPN13, SOX3, NKX2-3, CCL25, KRTAP3-2, SLC5A7, ADH4, LPA, TCERG1L, KCNV1, BARX1, OVOL2, SPINK9, BPIFC, TBX5, UMODL1, HTR3B, HOXB6, EPYC, AHSG, CHRM2, TMEM213, TINAG, LYPD8, TBXT, SLC17A1, TRPC5, BRINP1, KRT34
Column: 41598_2021_81773_MOESM2_ESM.xlsx-b-Esophagus_GJ
Caption: a gene was found in > 1 tissue it was only counted once, and 87.**2**  Supplementary Information 2

Genes (103): RNF225, TFAP2B, SACK1A, HOXA11, NPY2R, ISL1, PAX9, MRGPRX3, SERPINB2, DMRTA2, HOXB1, RHCG, SERPINB4, KRT6C, IGFL1, UGT1A7, KRT16, COL6A5, SPRR1A, DAPL1, NKX6-1, EVX1, ALDH3A1, SPINK5, TRPA1, PADI3, SACK1C, FUT6, EVPL, WT1, RNF222, KRT13, KLK8, KRT15, PCDH8, TYR, NKX2-8, PADI1, B3GNT6, OTOP3, CALML3, CAPN14, GSDMC, TCF21, BEST3, ZIC4, NKX2-3, SPRR2D, SP8, KRT6A, LY6D, GPR78, SPRR3, SPRR2E, KLK9, KLK13, DSG4, TRIM29, FAM25A, SCGB1A1, CARD18, KLRG2, GBP6, ADH7, ZBED2, OPRK1, S100A8, IL36G, S100A2, UGT1A10, KRT4, SERPINB13, DYNAP, KRT6B, SALL3, HOXA1, IL1A, KRT24, TRPM8, HOXD13, TBX5, BNC1, USH1G, HOXA13, SLURP1, KLK11, TMEM40, VSTM2B, LGALS7, TMPRSS11B, BARX2, S100A14, TMPRSS11F, MUC21, PGLYRP3, CCL11, TGM3, TMEM229A, SIM2, SPRR2A, EPGN, POU3F3, KRT31
Column: 41598_2021_81773_MOESM2_ESM.xlsx-b-Esophagus_Muc
Caption: a gene was found in > 1 tissue it was only counted once, and 87.**2**  Supplementary Information 2

Genes (102): ANKRD63, GABRA5, CCDC160, CA7, PITX2, GGTLC3, PPP1R3A, NKX6-1, TPSB2, NR2E1, NR0B1, KCNF1, GATA4, ALKAL1, NGB, UCN3, LGSN, TOX3, KIR2DL3, CDH18, TEX11, DES, SLC27A6, CST9, COL4A6, OVCH2, POU3F3, TMEM125, POU6F2, CCL18, RHOXF2, CCKAR, ZIC4, FCRL2, EPPIN, FOXA2, GAPDHS, APOC4, C5orf47, LHFPL7, C1QL4, MARCHF11, CYP24A1, SYNDIG1, CYSLTR1, RXFP1, RALYL, AARD, SLC12A3, ISL1, HS3ST4, LRP2, PHOX2B, NXPH1, UNC13C, KIF12, ZNF804B, ZP2, LHX9, EDAR, MYH11, SLCO1B3, TPBG, SACK1D, PCP4, SLITRK3, OPALIN, TRIM10, SOX14, FOXD1, NKX3-2, ADAMTS19, DEUP1, TAFA4, FGF5, SULT1C2, ADRB3, NT5C1A, KLF17, ARL14, GRIA2, LHX1, DKK4, TBX5, ATP6V0D2, FOXF2, ANXA10, MUC15, SMR3B, BEST3, FEZF2, NEUROD2, SLC30A10, SGCZ, BRINP3, PAX1, RTL4, MINAR2, CST5, CACNG3, HTR2C, LPAR3
Column: 41598_2021_81773_MOESM2_ESM.xlsx-b-Esophagus_Mus
Caption: a gene was found in > 1 tissue it was only counted once, and 87.**2**  Supplementary Information 2

Genes (101): HOXA13, CHRNE, ASB18, INSM1, HAMP, UMODL1, ANKRD1, BMP10, GSG1L, DHRS7C, HCN1, KCNJ3, COL6A6, PLA2G5, MYBPHL, LMAN1L, TBX5, SLC5A12, RD3L, PPP1R3A, NRTN, CFAP77, TRDN, NR0B2, MYBPC3, MYPN, SHD, CKM, NMRK2, TBX20, ALPK2, IRX6, OIT3, C1orf105, WT1, SFRP5, DSC1, GJD2, GRXCR2, HJV, NTMT2, VWDE, CPLX3, SBK2, NRAP, PRR32, HNF4G, CHRM2, OR10P1, SACK1B, TECRL, ZIC4, TCAP, MYL7, ASB10, NPPB, COX6A2, MB, ASB15, DCHS2, FBXO40, HHATL, CSRP3, CAPN13, RXFP1, LRRC10, AQP2, FAM81B, MEIOSIN, NPPA, FRMPD2, SBK3, MYLK3, PLA2G12B, CHGB, TMT1B, PLA2G2A, REC114, GATA4, TMEM61, POU3F4, TNNT2, UGT2B4, OTOGL, GHRH, MYOZ2, MYL4, HCN4, TRIM55, TNNI3, POPDC2, SYNPO2L, SLN, FAM216B, TOX3, MYH6, SPINK2, SMPX, ABRA, TAFA4, ACTC1
Column: 41598_2021_81773_MOESM2_ESM.xlsx-b-Heart_AA
Caption: a gene was found in > 1 tissue it was only counted once, and 87.**2**  Supplementary Information 2

Genes (100): TUBA3D, ASB11, C1orf87, SYNPO2L, SPHKAP, CFAP276, CKMT1A, XIRP2, GATA4, ANKRD2, PPP1R3A, REN, WT1, MYL2, SLITRK3, COX6A2, ACTA1, HRC, SLC30A2, MYOM3, PAK5, LRRC10, THBS4, TECRL, LKAAEAR1, C14orf180, RD3L, TRIM55, TPM1, WNT1, GABRA4, CCL11, GLRA2, LMOD2, KSR2, GUCA1C, IRX4, XIRP1, RPL3L, P2RX3, TBX20, OPN5, MYH7, LRAT, CPN2, ASB18, ANKRD1, GJA3, TBX5, NR1H4, NKX2-5, GLRA3, UGT2B4, TNNI3, PIRT, NRAP, ST8SIA2, MYL3, DLK1, SLC26A9, IRX6, C1orf105, TMEM132E, OTC, IGFBPL1, HAND1, KCNB2, NPFFR2, SLC5A12, TENM2, VWDE, CCKAR, MYBPC3, NMRK2, PERM1, RIT2, SLC5A1, MARCHF11, PCSK1N, TNNC1, NTS, TCAP, CSRP3, ISL1, NPAP1, FABP3, CKM, MYOZ2, BCL2L10, TTPA, SMYD1, GRM1, ALPK2, ASB15, TLX2, TUBA3E, KCNJ4, CFAP61, TNNT2, CIMAP2
Column: 41598_2021_81773_MOESM2_ESM.xlsx-b-Heart_LV
Caption: a gene was found in > 1 tissue it was only counted once, and 87.**2**  Supplementary Information 2

Genes (100): CDH16, FXYD2, SLC12A3, DPEP1, SLC6A18, SLC17A3, LRP2, SIM1, HOXA7, HNF1B, SLC22A2, G6PC1, BSND, SALL3, FXYD4, ATP6V0D2, CYP24A1, CLDN19, HOXA9, ADGRF1, PKHD1, HNF1A, SLC12A1, REN, HOXD11, WT1, POU3F3, SLC22A6, CCDC198, SLC4A9, GLYATL1, BHMT, UGT2A3, SLC36A2, AOC1, SLC5A12, ATP6V1G3, AQP6, KCNJ1, UGT2B7, PRODH2, SLC47A2, HOXC11, SLC6A19, LHX1, ACSM2A, HOXD10, SLC22A12, PRR35, HOXB5, TMEM207, SLC13A1, CLRN3, SLC4A1, PDZK1, TMEM174, HAO2, PSKH2, NPHS2, FOXI1, BBOX1, FUT6, FCAMR, MIOX, SLC9A4, HOXB7, TRPC7, TBX5, TINAG, SLC28A1, TMEM213, EMX1, SLC10A2, UGT3A1, PAX2, NYX, HOXC8, UGT1A6, UGT1A9, MCCD1, HMX2, SLC22A11, ACMSD, SLC22A24, PCK1, ATP6V0A4, CPN2, AQP2, CALCR, CLDN8, CYP2B6, CASR, GLYAT, UMOD, HOXB6, TMEM72, SOST, SLC17A1, TFAP2B, AMN
Column: 41598_2021_81773_MOESM2_ESM.xlsx-b-Kidney_Cor
Caption: a gene was found in > 1 tissue it was only counted once, and 87.**2**  Supplementary Information 2

Genes (102): ORM2, SERPINA7, PLA2G12B, APOB, UGT2B7, CYP2E1, APOC3, ITIH1, CYP2C9, FGA, PROC, SLC22A7, FGL1, BAAT, OTC, UGT2B11, AKR1D1, UGT2B15, TRPM8, PGLYRP2, FETUB, CPB2, SPP2, HSD17B6, CPN2, TAT, LECT2, UGT2B4, HP, AGXT, NAT2, SLC17A2, UROC1, UGT1A9, ALDOB, CYP2A6, CCL16, AMBP, TFR2, ARG1, PRODH2, C8B, SLC22A25, SERPINA1, SLC2A2, UGT2B10, C4BPB, HPX, CFHR2, SERPINC1, PAQR9, HRG, IGFBP1, CA5A, F9, SLC25A47, CLEC4M, APCS, APOA1, F2, G6PC1, FGB, CYP2B6, CFHR5, GDF2, CFHR4, SAA4, AHSG, SLCO1B3, CYP3A7, SLC10A1, SLCO1B1, TTR, APOA5, CLDN14, ABCG8, HAO1, SLC28A1, PLG, AKR1C4, CCL15, ACOT12, TDO2, APOA2, PCK1, MBL2, SERPINA6, SLC22A9, APOH, MOGAT2, APOA4, ACSM2B, COLEC10, CYP2C18, UGT3A1, FGG, FGF21, GATA4, CYP4F2, GBP7, GC, ADAMTS19
Column: 41598_2021_81773_MOESM2_ESM.xlsx-b-Liver
Caption: a gene was found in > 1 tissue it was only counted once, and 87.**2**  Supplementary Information 2

Genes (101): AQP4, EVX1, RXFP1, WNT2, LRRC18, CLDN18, ROS1, STXBP5L, HOXD11, XAGE2, RSPO2, RS1, SFTPA2, CHIA, MCEMP1, GLYATL2, ALPG, LRRN4, PAX3, GPRIN2, CIMIP1, MS4A15, PROK2, SFTPC, FOXA2, PITX2, TMEM212, CD5L, OLR1, COL6A5, ASZ1, CNTN2, SLC6A14, SLC34A2, CST5, KCNA10, COL6A6, SFTPA1, ITLN2, KLF17, OR6K3, LDLRAD1, MIA2, IRX2, C4BPA, ALLC, EGFL6, SCGB1A1, SULT1E1, STOML3, VGLL1, DCSTAMP, AGR3, ALPP, SCGN, DAW1, HOXA13, HTR3C, AGTR2, SCGB3A2, KCNK17, FOLR1, TEKT1, TCF21, C8B, MARCHF11, ZNF804B, SFTA2, ADGB, BPIFA1, CAPSL, NAPSA, OR51E1, NKX2-1, GKN2, MAB21L4, PCP4, ISL1, LBX1, GGTLC1, CEACAM6, ANKRD62, CXCL17, FOXL2NB, SNTN, TBX5, HNF1B, SCEL, MMP1, EMX2, BARX1, TBX4, FAM216B, CTSE, MSLN, BMP5, SLC6A4, NKX2-3, WNT3A, UGT2B4, SFTPB
Column: 41598_2021_81773_MOESM2_ESM.xlsx-b-Lung
Caption: a gene was found in > 1 tissue it was only counted once, and 87.**2**  Supplementary Information 2

Genes (102): MUC7, ATP6V1G3, SULT1E1, STATH, FAM3B, FUT6, ELF5, HOXA7, AGR2, SIX1, KLK12, LYZ, TCN1, BPIFB2, ATP6V0A4, LRRC26, SMR3B, CRISP2, GPRC6A, LDLRAD1, CSN2, HOXD11, SP9, WT1, CALML5, FOXI1, DAW1, SYT8, ISL1, PRR4, CABS1, SLC5A5, ZG16B, POU3F3, GCNT3, CSN3, CEACAM6, MMP27, DMBT1, BPIFB1, TLX1, HOXA4, LCN2, HOXA2, KRT23, PIP, UGT2B7, SAA2, PRR15L, PRR27, MMP10, FUT3, PITX1, CRISP1, ADGRF1, HTN1, ZMAT4, MMP3, CCL11, IRX1, MUC16, CRISP3, HOXA5, LPO, AMTN, NKX2-3, C6orf58, CXCL17, MUC5B, TYR, OPRPN, IL19, VGLL1, PIGR, SLPI, AGR3, NKX2-6, GLYATL2, ALX1, MMP20, CYP2F1, CXCL5, PAX3, OTX1, PITX2, CT83, TFF1, LHX8, TBX5, FAM3D, ODAM, PAX9, MYH2, KLK11, TMEM213, RSPO2, TCF21, FDCSP, HOXA6, ASCL3, BPIFB6, GDF6
Column: 41598_2021_81773_MOESM2_ESM.xlsx-b-Minor_Salivary_Gland
Caption: a gene was found in > 1 tissue it was only counted once, and 87.**2**  Supplementary Information 2

Genes (99): CIMIP2B, VWDE, KLHL40, TNNI2, CACNG1, ITIH6, TTN, MYBPC2, PITX2, CASQ1, PPDPFL, ANKRD23, MRLN, LINGO4, JSRP1, LRRC38, SALL3, TRIM54, BEST3, SULT1E1, STAC3, ZIC1, TBX5, RYR1, NEB, MYLK2, IDI2, TCAP, COX6A2, UGT3A1, MYF5, FGF6, SMTNL1, LBX1, VGLL2, PRKAG3, CHRNA1, TRIM72, MYF6, NRAP, PAGE4, AGBL1, RPL3L, CACNA1S, TNNI1, MYBPC1, KCNA7, HOXD13, GJB1, CLCN1, TNNC1, SPAM1, ACTN3, TRDN, ASB2, ARPP21, MYO18B, MYL1, AMPD1, C10orf71, EPHA5, TRIM63, SIX6, CMYA5, HOXC9, PAX1, HOXC8, DUSP29, TNNC2, KLHL41, MYOG, NT5C1A, IP6K3, HAPLN1, MYL11, ASB10, SHOX, ENO3, MYOD1, KRTAP19-3, HOXA10, DDN, CKM, TXLNB, MAFA, LMOD3, CHRND, MYOM3, CHRNG, SIX1, LRRC30, SLN, HOXA7, PPP1R27, IGSF5, KLHL38, IGFN1, PYGM, MYL2
Column: 41598_2021_81773_MOESM2_ESM.xlsx-b-Muscle
Caption: a gene was found in > 1 tissue it was only counted once, and 87.**2**  Supplementary Information 2

Paper: PMC7846764 (part 2 of 4)
